Source: Rummagene, which extracts columns of genes from supplementary tables. Genes are given as human symbols even where the study used another organism, and not in the table's order.

Genes (11): ACAA2, ACOT7, ECHS1, ELOVL6, HACD2, HADH, HADHA, HSD17B12, MECR, PPT1, TECR
Column: 12864_2020_6505_MOESM3_ESM.docx-1-Gene
Caption: data for the FA biosynthesis and FA elongation pathways are shown in Additional file **3**  Additional file 3. A word document containing two supplemental tables of gene expression patterns in two pathways (Fatty acid biosynthesis and Fatty acid elongation) relevant to lipogenesis

Genes (7): AGK, AGPAT1, AGPAT4, GK2, GK5, MBOAT1, MBOAT2
Column: 12864_2020_Article_6505.nxml--Gene
Caption: the IMF than the SC (that cannot be explained by LD muscle contamination) (Table **9**)  Expression profiles of particular isoforms in esterification and glycerolipid synthesis where IMF shows higher expression than SC that is not attributable to LD contamination. Normalised mean expression values (log2) for LD muscle, dissected IMF and SC. P values are reported for both DE and PIF (based on the SC versus IMF comparison). These non significant P values need to be interpreted cautiously as these genes do satisfy the independent requirement of higher expression in IMF than LD which we argue makes them potentially noteworthyGK2GK5AGPAT1AGPAT4AGPAT9MBOAT1MBOAT2AGK

Genes (165): ABRA, ACTA1, ACTC1, ACTN2, ACTN3, ADCY2, ADPRHL1, AMPD1, ANK3, ANKRD1, ANKRD23, APOBEC2, ARPP21, ART1, ART3, ART5, ASB12, ASB15, ASB16, ASB2, ASB5, ATP1A2, ATP2A1, ATP2A2, CA14, CA3, CAMK2A, CAMK2B, CAPN3, CASQ1, CAV3, CAVIN4, CDNF, CKM, CKMT2, CLCN1, CLVS2, CMYA5, COBL, COX6A2, CSRP3, DES, DHRS7C, DLK1, DTNA, DUSP26, EEF1A2, EMC10, ENO3, EYA4, FABP3, FBP2, FLNC, FRZB, GADL1, GMPR, GPBP1, HHATL, HPCAL1, HRC, IGFN1, JPH1, JPH2, JSRP1, KCNJ11, KCNJ12, KLHL33, KLHL40, KLHL41, KLK15, LDB3, LINGO1, LRRC2, LRRC39, MB, MLIP, MYBPC1, MYBPC2, MYF6, MYH1, MYH13, MYH2, MYH4, MYH7, MYL1, MYL11, MYL2, MYL6B, MYLK2, MYOG, MYOM1, MYOM2, MYOZ1, MYOZ2, MYOZ3, MYPN, NEB, NEURL1, NMRK2, NRAP, OBSCN, PDE4DIP, PDLIM3, PDLIM5, PEBP4, PEX5L, PFKM, PGAM2, PITX2, PKIA, PKM, PLAAT1, PPM1J, PPP1R14C, PPP1R1A, PPP1R27, PPP1R3A, PTH1R, PTP4A1, PYGM, RABEP2, RBFOX1, RBM20, RBM24, RPL3L, RSPO2, RTN2, RYR1, SGCG, SH3BGR, SLN, SMPX, SMTNL1, SMTNL2, SMYD1, SRL, SRPK3, STAC3, SYPL2, TCAP, TCEA3, TMEM182, TMEM38A, TMOD4, TNNC1, TNNT1, TNNT3, TPM1, TPM2, TPM3, TRDN, TRIM63, TTN, TUBA4A, TUBA8, TXLNB, UCP3, UNC93A, UPK2, USP13, WFIKKN2, XIRP1, YIPF7, ZIC4, ZNF750
Column: 12864_2020_6505_MOESM1_ESM.xlsx-LD4SC-GENE
Caption: being transcribed predominantly from muscle cells, not fat cells. This yielded a list of **1**  Additional file 1. A multitab Excel spreadsheet containing the lists of genes satisfying sets of criteria indicative of their likely cell type (e.g. IMF adipocyte) of origin

Genes (47): ACTA2, ACTB, ACTRT2, ANGPTL5, ANGPTL7, CCL26, CH25H, CLDN11, CNN1, COL28A1, COL2A1, CPE, CTPS2, DAPL1, DKK3, DSTN, EFHD1, F3, FLNA, GJA5, INHBA, ITGB4, KCNAB1, KLK10, KRT18, KRT8, LCN1, LGI2, LMO3, MC2R, MKX, MYH11, MYH9, NDRG4, NEGR1, PMP2, PRDM6, PTHLH, RAMP3, RYR2, SNCA, SORBS2, STRA6, TAGLN, TMEM59L, TNC, TNMD
Column: 12864_2020_6505_MOESM1_ESM.xlsx-IMF132_IMF2LD-GENE

Genes (75): ABCC8, ACTA2, ACTB, ACTG2, ACTRT2, ANGPTL7, BFSP1, C1QL3, CH25H, CILP2, CIT, CLDN1, CLDN11, CMTM5, CNN1, COL13A1, COL28A1, COL2A1, COL4A3, COL4A6, COPG2, DAPL1, DBX2, DIO2, EYA2, FBXL22, FOXP2, GFAP, GMPPA, HSPA1A, INHBA, ITGA8, KCNAB1, KCNH2, KERA, KIF5C, KLF5, KRT18, KRT8, LCN1, LGI2, LMO3, LMOD1, LRP4, MBP, MEST, METRN, MKX, MLLT11, MPP7, MPZ, MYH11, NDRG4, OTOR, PEX5L, PLEKHB1, PLLP, PLP1, PMP2, RAMP3, SHOX2, SLC6A6, SNCA, SORBS2, SOX2, SPDEF, STRA6, THBS4, TMPRSS5, TNC, TNFRSF11B, TNMD, UCHL1, UGT8, WNT6
Column: 12864_2020_6505_MOESM1_ESM.xlsx-IMF168_IMFLD-GENE

Genes (71): ABCC8, ACTA2, ACTB, ACTG2, ACTRT2, ANGPTL7, BFSP1, C1QL3, CH25H, CILP2, CLDN1, CNN1, COL28A1, COL2A1, COL4A6, COPG2, CPXM2, CYP4B1, DAPL1, EBAG9, EYA2, FBXL22, GFAP, GJA5, GMPPA, GRB14, HSPA1A, HSPA6, INHBA, ITGA8, KCNAB1, KCNH2, KLHL32, KRT18, KRT8, KRT80, LCN1, LGI2, MBP, MEST, METRN, MKX, MLLT11, MOXD1, MPP7, MPZ, MYH11, NCAM1, NDRG4, NPY1R, NR4A1, NR4A3, NTRK3, OTOR, PLEKHB1, PLLP, PLP1, PMP2, RAMP3, SHISA3, SLC35F1, SLC6A6, SNCA, SORBS2, STRA6, THBS4, TMPRSS5, TNC, TNFRSF11B, TNMD, UGT8
Column: 12864_2020_6505_MOESM1_ESM.xlsx-IMF2SC-GENE

Genes (37): ADAMTS16, AKR7A2, ANGPTL4, BABAM2, C2CD4B, CD180, CHRNA3, CLIC3, COMTD1, EEPD1, ELOB, GARIN4, GPT2, GPX4, HOXA10, IGFBP5, IGLL1, KLK9, KPNB1, LHX1, LNPK, NELL2, OMG, PLEK, PRND, PRSS23, RABIF, RAD21L1, RPIA, S100A4, SLC12A6, STXBP2, TLCD2, USH2A, XPO4, ZCCHC12, ZNF689
Column: 12864_2020_6505_MOESM1_ESM.xlsx-IMF04SC-GENE

Paper: PMC6986065
